Paper: PMC5585859
Source: Rummagene, which extracts columns of genes from supplementary tables. Genes are given as human symbols even where the study used another organism, and not in the table's order.

Column: v1.xml-Table_1-Gene_s
Genes (16): HCN4, KCNJ5, GJA1, SYNE2, PITX2, CAND2, SH3PXD2A, AOPEP, TBX5, CEP68, PRRX1, SYNPO2L, NEURL1, KCNN3, ZFHX3, KCNN2

Column: v1.xml-Table_2-Gene_s
Genes (8): KCNN3, CAV1, SCN10A, ZFHX3, PITX2, SYNE2, SOX5, SYNPO2L
